Source: Rummagene, which extracts columns of genes from supplementary tables. Genes are given as human symbols even where the study used another organism, and not in the table's order.

Genes (5): IL1B IL6 PROK2 IL10 GAPDH
Column: OMCL2020-7075836.nxml--Target
Caption: was performed as previously described [19]. The primers used for PCR are presented in **Table 1**  Sequences of primers utilized for RT-qPCR analysisGAPDHIL-1βIL-6TNF-αIL-10PK2PKR1

Paper: PMC7453259
